Paper: PMC5491156
Gene lists read by software from the paper's tables and supplementary files (Rummagene). Names were converted to human gene symbols, whatever the organism studied; row order is not kept.

Column: pone.0180230.s003.docx-0-Gene_name
Caption: the Power SYBR Green PCR Master Mix (4367659, Life Technology) containing gene specific primers (**S1 Table**)  Primer list for RT-qPCR.(DOCX)  Click here for additional data file
Genes (26): CASP9, IL4, NFKBIA, MMP2, BCL2, IFNG, TLR4, TGFB1, IL10, BAX, COL1A2, EGFR, IL12B, MAP1LC3A, COL1A1, TNF, CASP10, CXCL8, BECN1, COL2A1, IL12A, CASP3, COL3A1, MMP9, NOS3, PTGS2
